Paper: PMC11574237
Gene lists read by software from the paper's tables and supplementary files (Rummagene). Names were converted to human gene symbols, whatever the organism studied; row order is not kept.

Column: 42003_2024_Article_7226.nxml-Table_1-Target_gene
Genes (16): ACTB CLDN1 CXCL1 CXCL8 DEFB4A DSG1 FLG IL1B IL23A IL6 KRT10 LCN2 MT-CO2 PI3 S100A7 TJP1
